Source: Rummagene, which extracts columns of genes from supplementary tables. Genes are given as human symbols even where the study used another organism, and not in the table's order.

Genes (21): CDKN2A, BRCA2, APC, HIC1, CADM1, TP73, CASP8, DAPK1, GSTP1, CDKN1B, CDKN2B, RASSF1, VHL, FHIT, CHFR, ATM, MLH1, PTEN, CD44, ESR1, BRCA1
Column: 1476-4598-11-53.nxml--ME001B
Caption: MS-MLPA with SALSA MLPA kits such as ME00**1**  Genes represented by probe mixtures (ME001B and ME003-A1)GeneAPCATMBRCA1BRCA2CASP8CD44CDG13CDKN1BCDKN2ACDKN2BCHFRDAPK1ESR1FHITGSTP1HIC1IGSF4MLH1PTENRASSF1TP73VHL

Paper: PMC3520826
